Paper: PMC8809992
Source: Rummagene, which extracts columns of genes from supplementary tables. Genes are given as human symbols even where the study used another organism, and not in the table's order.

Column: KBIE_12_2003928.nxml--Name
Caption: Biosystems 7500 Real-Time PCR System (Thermo Fisher Scientific). The primers used are presented in **Table 2**  Primer sequences for qRT-PCRGAPDHATF7PCAT18U6MMP9MMP2MMP1miR-103a-3p
Genes (5): ATF7, GAPDH, MMP1, MMP2, MMP9
